Gene lists read by software from the paper's tables and supplementary files (Rummagene). Names were converted to human gene symbols, whatever the organism studied; row order is not kept.

Genes (25): AKT1 TRIP13 PIK3CA MCU VDAC1 BCL2 MAPK3 CASP3 IL6 TP53 PPID CASP9 NFKB1 RELA SLC8B1 PTEN SOD2 CDKN1A MICU1 CASP8 XIAP BCL2L1 TNF GAPDH MRPL19
Column: 41598_2025_31265_MOESM1_ESM.docx-0-Symbol

Paper: PMC12795836
